Paper: PMC11814216
Gene lists read by software from the paper's tables and supplementary files (Rummagene). Names were converted to human gene symbols, whatever the organism studied; row order is not kept.

Column: fimmu-16-1531246.nxml-Table_1-Name
Genes (7): SIRT5, SIRT4, SIRT1, SIRT6, SIRT7, SIRT2, SIRT3

Column: fimmu-16-1531246.nxml-Table_2-Target_gene
Genes (6): ACOX1, ME2, OGDH, IDH2, FABP4, GLS
